Paper: PMC10871700
Gene lists read by software from the paper's tables and supplementary files (Rummagene). Names were converted to human gene symbols, whatever the organism studied; row order is not kept.

Column: evae021.nxml-Table_2-Gene
Genes (8): ACTL9, CDH23, CSF1R, GAD1, GATA5, MITF, ODAD3, PEX6
